Paper: PMC9261254
Gene lists read by software from the paper's tables and supplementary files (Rummagene). Names were converted to human gene symbols, whatever the organism studied; row order is not kept.

Column: 41598_2022_15467_MOESM4_ESM.xlsx-dmrff-UCSC_RefGene_Name
Caption: identified 168 differentially methylated regions (DMRs) from the nine sets of comparisons (Supplementary File **3**)  Supplementary Information 4
Genes (146): AADAT, ACOT9, ACY3, AKAP12, AKR7A3, ALDH1A2, ALDH4A1, ALDH7A1, AMZ1, APOL6, ARFGAP1, ARHGEF9, ARMCX3, ARSL, ATP6AP2, B3GALT4, BGN, BRWD3, CAPS2, CASK, CCDC17, CCDC88A, CDK16, CDX4, CFAP100, CFAP20DC, CFAP251, CHL1, CHST7, CNIH1, CPSF4L, CX3CL1, DOCK1, DPP10, EFNB1, EMILIN3, ENOX2, EPHA4, ERAS, FAH, FAM50A, FOXO4, FTSJ1, G3BP1, GALR1, GFRA4, GMCL1, GNE, GRIPAP1, GSX1, H1-1, HMGB2, HSBP1, HSP90AB1, IDS, IFI44L, IGFBP3, IGSF21, IGSF3, INPP5A, IRX3, JAG2, KANK3, KCNE1, KCNN3, KIAA1210, LONRF3, LOX, LTK, MAGI1, MARVELD2, MID1, MMP9, MPP1, MSL3, NDUFS7, NIPA1, NKPD1, NOP2, NXN, OAF, OTUD6A, PARVB, PDYN, PHF8, PHKA2, PLP2, PNN, PPT2, PRAF2, PREX2, PRICKLE3, PTBP1, RBM3, RGN, RHOJ, RPL10, RUFY1, SATL1, SH2B2, SHANK1, SLC25A43, SLC49A3, SLC4A4, SLC6A1, SLC6A19, SLC9A6, SOX11, STARD13, STAT4, SYNC, SYNDIG1, SYP, TAF7, TBC1D8B, TELO2, THRB, THTPA, TMEM210, TMEM255A, TMEM91, TNNT1, TNRC6C, TP73, TRIM15, TRIO, TSC22D3, TUBB2B, UNC5C, VENTX, VMA21, VSIG2, VSX1, WDR45, ZC3H12A, ZC3H12D, ZIM2, ZNF333, ZNF350, ZNF385D, ZNF433, ZNF491, ZNF575, ZNF703, ZNF75D, ZPBP2
